Paper: PMC12520684
Gene lists read by software from the paper's tables and supplementary files (Rummagene). Names were converted to human gene symbols, whatever the organism studied; row order is not kept.

Column: jci-135-179282-s192.xlsx-Figure_1A-Gene; jci-135-179282-s196.xlsx-Figure1_A-Gene
Genes (181): MAPK1, PTK2, FGF1, F2R, BDKRB2, CDK2, PDCD1, HDAC4, ADH1A, AURKB, AKT2, REL, TEK, PIK3CA, STAT3, EGFR, FLT4, IL5, PTK2B, PRKACA, DDR1, CSF1R, GSK3A, MTOR, ELANE, MAP2K1, F10, MAP2K2, NAMPT, PGR, PLK2, FGFR4, CXCR4, BCL2, ERBB4, PDGFRB, FGFR1, CCND1, NTRK1, CDK5, JAK3, FGF2, ERBB2, LCK, P2RY12, BRAF, NEK11, AXL, ABL1, HDAC9, JAK2, MET, RELA, SSTR5, TXNRD1, HDAC10, GSK3B, FNTA, BIRC3, HSD3B1, BCL2L1, TOP1, ATR, SHH, TLR9, EDNRB, MAPK3, HRH2, SRC, FYN, HSP90AA1, HDAC6, RARB, AURKA, RARG, FGFR3, JAK1, PIK3CB, EDNRA, TOP2B, NTRK2, RELB, VEGFA, ERBB3, PRKCA, SMO, RARA, DOT1L, FLT1, TBXA2R, PDE3A, PRKACG, XPO1, BCL2L2, NR3C1, IL1B, HDAC11, DNMT1, BRD4, IGF1R, IL6R, PLA2G1B, EZH2, SIRT1, HDAC8, TTK, PDK1, DDR2, LYN, TNF, ADA, HDAC2, CXCR2, PRKACB, MDM2, PDE10A, ITGA2B, RPS6KB1, MMP14, SELE, RET, CDK9, CHUK, TERT, ESR1, HDAC1, CHEK1, HDAC7, TOP2A, EZH1, GNRHR, IL6, SYK, AR, TLR7, NFKB1, SSTR2, IL1R1, NFKB2, NR3C2, KIT, PDGFRA, KRAS, AKT1, RXRA, CDK4, CYSLTR1, PARP1, PRKCB, KDR, PDE5A, AKT3, BIRC2, TYK2, HDAC3, DNMT3B, GHR, RAF1, MCL1, ITGB3, MST1R, ALK, SSTR1, PIK3CG, HDAC5, PDE6G, PRKCG, HIF1A, INSR, RXRB, TYMS, CDK7, BTK, PIK3CD, MS4A2, HSP90AB1, TYRO3, HMGCR, CDK6, FGFR2, TLR4

Column: jci-135-179282-s195.xlsx-Sheet1-Tumor_type
Genes (130): KMT5A, BRCA1, DDR2, ANKRD11, MAPK3, KMT2C, SOX17, KMT2A, DNMT3B, CPXM2, POLD1, RETNLB, ICOSLG, ZNF737, ID3, ELOC, CXCR4, SERPINB3, H3-3B, PGR, AGO2, CREBBP, SDHC, CDC73, PDPK1, BARD1, DROSHA, PIK3C2G, NAALADL2, PTPRT, NOTCH1, PAK1, SLC27A6, MTTP, SPEN, MCL1, SOCS1, DAB2, AXL, MLH1, IL7R, AXIN2, FREM1, RECQL4, EAPP, NTHL1, H3C13, H3C14, IRS1, PRKAR1A, TEK, IGF1R, INPP4B, LYN, WWC3, QTMAN, FAT1, ELF3, FOXA1, ZFYVE27, RAB11FIP1, MDM4, SDHA, TBX3, RAB6C, CD79B, NTRK1, RICTOR, NSD3, TCF3, SMARCB1, PAK5, TRAF7, MDC1, MST1, GRIN2A, RIT1, FANCC, NUF2, ATM, PRDM14, TSC2, NOTCH4, TCF7L2, IDH1, RAD50, SHQ1, RAD21, KDM5A, BRCA2, MSH3, HLA-C, MPL, CRLF2, SERPINB4, AKT1, FAM86B1, CSF3R, IKBKE, CSF1R, KMT2D, PREX2, RPTOR, TENT5D, COP1, MET, PARD3B, SRSF2, HLA-A, APC, BLM, TP53BP1, ERCC4, PARP1, GNAS, SOX9, PALB2, NBN, TERT, AXIN1, ERBB3, PIK3R1, LATS1, ERCC5, MYC, ASXL1, RASA1, NSFL1C, SLX4, HLA-B
